Gene lists read by software from the paper's tables and supplementary files (Rummagene). Names were converted to human gene symbols, whatever the organism studied; row order is not kept.

Genes (11): AKT2 CCNE2 CDK1 CDKN1A GAPDH IRF1 LSM5 MDM2 RALB TNFRSF10B TP53
Column: WJGO-16-2716.nxml-Table_1-Genes

Paper: PMC11236259
